Source: Rummagene, which extracts columns of genes from supplementary tables. Genes are given as human symbols even where the study used another organism, and not in the table's order.

Genes (200): ABCA1, ABCA12, ACER2, ACHE, ACTA2, ADAMTS7, AEN, AKR1B10, ALDH1A3, ALS2CL, ANK1, ANKRA2, AQP3, ARFGAP3, ARSA, ARVCF, ASTN2, ATF3, BAIAP2L1, BAX, BBC3, BCL2L1, BEX4, BLNK, BTG2, C1QTNF6, C3orf52, CALCOCO1, CAPN13, CAPN2, CAPN8, CATSPERG, CCNG1, CD44, CDC14A, CDKN1A, CEL, CEP85L, CES2, CLCA2, CLIP2, CLUL1, CPM, CROT, CUEDC1, CYFIP2, DAPK1, DCP1B, DDB2, DDIT4, DGKA, DUSP4, DYRK1B, EDA2R, EFCAB10, EPAS1, EPHA2, EPS8L2, FANK1, FAS, FBLIM1, FBXO32, FDXR, FN1, FOSL1, FSTL4, GAD1, GADD45A, GADD45G, GAMT, GAS6, GASK1B, GDF15, GEM, GGT6, GLS2, GPR87, GRIN2C, GSN, HES2, HHAT, HLA-DQB1, HSPB8, ID3, IER5, IKBIP, INKA2, INPP1, INPP5D, INSYN2A, IQCN, ITGA3, JAG1, JCAD, KANK3, KCNN4, KLHDC7A, KLLN, KLRG2, LACC1, LIF, LIMK2, LMO7, LOXL4, LPAR6, LRP1, LXN, LY6D, LYNX1, MAF, MAP1B, MDM2, MICALL1, MVP, MXD4, MYEOV, MYOF, NOS3, NUAK1, NUPR1, NYNRIN, OLFML3, ORAI3, OXTR, PADI3, PALM2AKAP2, PAQR7, PDE4C, PGF, PGPEP1, PHLDA3, PI4K2A, PIK3IP1, PLEKHG1, PLK3, PLXNB2, PLXNB3, POLH, PPM1D, PRICKLE2, PRKX, PROCR, PRODH, PROM2, PRSS22, PSTPIP2, PTAFR, PTP4A1, PTPRE, RAP2B, RASSF2, RND1, RNF19B, RPS27L, RRM2B, S100A6, SEMA7A, SERPINB5, SERPINF1, SERTAD1, SESN1, SESN2, SH2D5, SHC4, SIM2, SLC12A4, SLC30A1, SMAD3, SPATA18, SSTR5, ST3GAL1, STEAP3, STOM, STUM, SULF2, SYNPO, SYTL1, TCEA3, TCP11L2, TGFBR2, TIMP3, TLR2, TMEM40, TNFRSF10B, TNFRSF10C, TNIK, TP53I3, TP53INP1, TRAF4, TRAK1, TRIAP1, UBASH3B, UNC5B, XG, XPC, YPEL2, ZMAT3, ZNF219, ZNF337, ZNF750
Column: oncotarget-07-31623-s004.xlsx-Cluster1_UP_Nutlin_Nutlin_Wip1i-Gene_Symbol

Genes (607): AAK1, ABAT, ABCC1, ABHD4, ABTB2, ABTB3, ADAM12, ADAMTSL4, ADAP2, ADM2, AFF4, AHDC1, AHNAK, AHNAK2, AHR, AJM1, ALDH7A1, ALOX5, ALOXE3, ALPK3, AMPH, ANGPTL1, ANGPTL2, ANO9, ANXA1, ANXA4, APAF1, APLP1, ARC, ARHGAP20, ARHGAP30, ARHGAP42, ARHGEF3, ARHGEF4, ARL15, ARRDC4, ASCC3, ASPG, ATN1, ATOSA, ATP2A2, ATXN1, ATXN3, AXL, BBS1, BCL10, BCL3, BCL9L, BCLAF3, BDKRB2, BEND7, BEX2, BHLHE40, BICD1, BIRC3, BLCAP, BLOC1S2, BMERB1, BMP1, BMPR2, BTBD19, BTG3, C1QL3, C1orf226, C22orf23, C6orf132, CABYR, CALD1, CALHM1, CAPN1, CASK, CASKIN1, CASZ1, CAV2, CBFA2T3, CBLB, CCDC120, CCDC6, CCDC90B, CCN1, CCNG2, CCNK, CCR7, CCS, CD109, CD82, CDC42BPG, CDC42SE1, CEACAM1, CECR2, CELSR2, CEMIP2, CERS5, CGNL1, CIC, CLCN7, CLIP1, CLMN, CLSTN2, CMBL, CMIP, CMTM3, CNOT6, COBLL1, COL17A1, COL2A1, COL4A5, CPEB3, CPEB4, CRPPA, CSF1, CSNK1G1, CXCR6, CYGB, CYP19A1, DCLK1, DDIT3, DHRS3, DKK1, DLGAP4, DNAH11, DNAJB2, DNMBP, DOCK3, DOCK6, DOCK8, DORIP1, DPYSL4, DQX1, DSC2, DSE, DSEL, DSP, DTX1, DTX2, DTX4, DYNLT4, E2F7, EDEM1, EDIL3, EDN2, EEIG1, EFNB1, EGFR, EGR1, EIF1, ELL2, EML2, EOMES, EPB41L1, EPHB3, EPHB4, EPHX1, EPPK1, EPS8L1, ERO1B, ERRFI1, ESPN, EVI2B, EXOC6B, F11R, F8, FADS3, FAM20A, FAT1, FBRS, FBXL13, FBXL16, FBXL18, FBXL20, FBXO22, FBXO44, FHL2, FLG, FLNA, FLYWCH1, FMN1, FOSL2, FRMPD2, FXYD3, FYCO1, FYN, FZD5, GABRD, GALNT2, GATAD2B, GBE1, GCNT4, GJB7, GLIPR2, GM2A, GOLGB1, GPCPD1, GPR18, GPR34, GPR82, GRAMD2B, GRB7, GREP1, GRIN3B, GRINA, GXYLT1, HAPLN3, HAS3, HBEGF, HECTD3, HEG1, HELZ, HGSNAT, HIC2, HIPK2, HIVEP1, HK2, HOOK3, HPX, HS1BP3, HS3ST5, HSD17B7, HSPA4L, HSPG2, ICOSLG, IDS, IDUA, IFFO2, IGF1R, IGF2R, IGFBP4, IL4R, IL6R, IQSEC2, IRF9, IRGQ, ISCU, ISM1, ISYNA1, JAZF1, JUP, KAZN, KCTD11, KDM4B, KDM5B, KDM6B, KHNYN, KIAA0513, KIAA1217, KIAA1614, KIAA1671, KLF3, KLF4, KLHL24, KPNA7, KRT15, KRT17, KRT20, KRTAP5-1, KSR1, LAMA3, LAMC1, LATS2, LCAT, LCE1B, LCE1C, LCOR, LHFPL2, LHFPL6, LITAF, LMNA, LPXN, LRATD1, LRP10, LRRC15, LRRC25, LRRTM2, LTBP2, LYSMD4, LYST, MAK, MAMDC4, MAP1LC3B, MAP2K3, MAP3K12, MAP3K14, MAP3K9, MAP4K4, MAPK11, MAPK13, MAPKBP1, MAPRE3, MARF1, MAST3, MAST4, MBD5, MBD6, MCC, MDM4, MEF2D, MEGF11, MFGE8, MFSD6, MGRN1, MIDN, MIMS2, MKNK2, MLPH, MOB3C, MON2, MOSPD1, MOV10, MPZL2, MR1, MRAS, MRI1, MSI2, MUC16, MUC20, MXD1, MYO10, MYO15B, MYO1E, MYO5A, MYO6, N4BP2L1, NACC2, NADSYN1, NANOS1, NBEA, NBPF10, NCKAP5, NDUFAF8, NECTIN4, NF1, NFAT5, NGFR, NHLH2, NHSL3, NIBAN2, NINJ1, NIPAL1, NLRX1, NNAT, NOS1AP, NOTCH1, NOTCH3, NPAS1, NRG4, NTF4, NTN1, NTN4, NTPCR, NTSR1, NUAK2, NXN, OCIAD2, OLFM2, OMG, OTULINL, PACS1, PANK1, PAPPA, PARD6G, PARM1, PCBP4, PCLO, PDE4A, PDE4D, PDK4, PDLIM1, PDZD2, PERP, PGAP1, PHLDA1, PHLDB3, PHPT1, PHYH, PID1, PIK3CB, PITPNM1, PLBD2, PLCXD2, PLD1, PLEKHA8, PLEKHF1, PLEKHM3, PLEKHN1, PLIN1, PLIN4, PLXNA2, PLXNB1, PM20D1, PMAIP1, PMEPA1, PML, PNRC1, PPL, PPM1J, PPP1R13L, PPP1R14C, PPP1R15A, PPP1R3B, PRKAB1, PRKD2, PRRG2, PSD3, PSG4, PSME4, PTK7, PTPN12, PTPN21, PTPRQ, PTPRU, PVALB, PVRIG, PXDN, RAB37, RAB3B, RABGGTA, RALGAPB, RALGDS, RALGPS1, RAMP1, RARB, RASAL1, RBM41, RBMS1, RETSAT, REV3L, RFNG, RFX7, RGL4, RGS12, RGS16, RGS2, RGS20, RGS6, RHBDF2, RHOC, RHOD, RIMS3, RIN1, RIOK3, RIT1, RNF19A, RPS6KA2, RPTN, RSPH3, RTL5, RUNX1, RUNX2, SACK1F, SAMD4A, SASH1, SAT1, SAT2, SBK1, SCD5, SCRIB, SEC14L1, SECTM1, SERINC5, SERPINB8, SERPINE1, SERPINE2, SESN3, SFN, SGSH, SH2D3A, SHANK2, SHOC1, SIK1, SIRT2, SKI, SLC12A6, SLC12A7, SLC22A15, SLC22A23, SLC25A16, SLC2A1, SLC31A2, SLC35D1, SLC38A7, SLC4A11, SLC60A1, SLC8A1, SMAD5, SMG6, SMTN, SNTB1, SNX29, SOCS2, SON, SORCS2, SOWAHB, SOX9, SPAG1, SPATA7, SPATS2L, SPEN, SPIRE2, SPNS2, SPRY1, SRGAP1, SRGAP3, ST6GALNAC2, STAG3, STARD4, STARD9, STAT3, STAT4, STK17A, STX6, SYT13, SYT15, SYTL2, TAB3, TANC1, TAS2R14, TBC1D2, TECPR2, TEP1, TES, TEX9, TFEB, TGFA, TGFBI, TGFBR3, THBS3, THRB, TLE4, TM7SF3, TMBIM1, TMC7, TMEM131, TMEM144, TMEM229B, TMEM63A, TMEM63B, TMEM68, TMEM8B, TNFAIP8, TNFRSF10A, TNFRSF21, TNFSF9, TNKS2, TNS4, TOM1L2, TP53INP2, TPP1, TRAFD1, TRANK1, TRIM32, TRIM35, TRPV3, TSHZ2, TSPAN5, TSPEAR, TSPYL2, TSSK1B, TTC28, TTYH3, TUBB6, UBN2, UBTD1, UCP2, ULBP2, UNC13A, USP49, VAMP5, VAMP8, VPS13C, VPS13D, VWCE, WASHC2C, WDR81, WHRN, WNT4, WNT7B, WRAP73, XPR1, XYLT1, YPEL3, YPEL5, ZBTB38, ZDHHC7, ZFC3H1, ZFP36L1, ZFYVE1, ZNF195, ZNF217, ZNF275, ZNF37A, ZNF383, ZNF385A, ZNF396, ZNF441, ZNF469, ZNF488, ZNF491, ZNF516, ZNF540, ZNF561, ZNF563, ZNF596, ZNF654, ZNF79, ZNFX1, ZSWIM4, ZSWIM6
Column: oncotarget-07-31623-s004.xlsx-Cluster2_UP_in_Nutlin_Wip1i-Gene_Symbol

Genes (359): ACACB, ANLN, ANP32E, ARHGAP11A, ARHGAP19, ARHGAP33, ARL6IP1, ARL6IP6, ASF1B, ASPM, ASRGL1, ATAD2, ATAD5, AURKA, AURKB, BARD1, BCL2L12, BIRC5, BLM, BORA, BRCA1, BRCA2, BRI3BP, BRIP1, BUB1, BUB1B, C21orf58, C4orf46, C5, C5orf34, C9orf40, CBX5, CCDC15, CCNA2, CCNB1, CCNB2, CCNE2, CCNF, CDC20, CDC25A, CDC25C, CDC45, CDC6, CDC7, CDCA2, CDCA3, CDCA4, CDCA5, CDCA7, CDCA7L, CDCA8, CDK1, CDK5RAP2, CDKN2C, CDKN3, CDT1, CENPA, CENPE, CENPF, CENPH, CENPI, CENPK, CENPL, CENPM, CENPN, CENPO, CENPQ, CENPW, CEP128, CEP152, CEP55, CEP57L1, CEP78, CHAF1A, CHAF1B, CHEK1, CHRNA5, CHTF18, CIP2A, CIT, CKAP2, CKAP2L, CKS1B, CKS2, CLSPN, CNIH2, CNTRL, CPAP, DBF4, DBF4B, DCK, DCLRE1B, DEK, DEPDC1, DEPDC1B, DHFR, DHTKD1, DIAPH3, DLGAP5, DNA2, DNAJC9, DNMT1, DSCC1, DSN1, DTL, DUT, E2F1, E2F2, E2F8, ECT2, EME1, ERCC6L, ESCO2, ESPL1, EXO1, EZH2, FAM111B, FAM161A, FANCA, FANCB, FANCD2, FANCG, FANCI, FBXO5, FEN1, FIGNL1, FOXM1, FREM2, G2E3, GAS2L3, GEN1, GGH, GINS1, GINS2, GINS3, GLB1L2, GMNN, GPSM2, GTSE1, H1-0, H1-10, H1-2, H1-3, H1-4, H1-5, H2AC11, H2AC12, H2AC13, H2AC14, H2AC15, H2AC16, H2AC17, H2AC20, H2AC21, H2AC25, H2AC6, H2AC8, H2AX, H2AZ1, H2BC13, H2BC14, H2BC15, H2BC17, H2BC18, H2BC26, H2BC3, H2BC5, H2BC9, H3C10, H3C11, H3C12, H3C13, H3C2, H3C3, H3C4, H3C6, H3C7, H3C8, H4C1, H4C16, H4C2, H4C3, H4C4, H4C6, H4C8, HADH, HASPIN, HAUS8, HELLS, HIRIP3, HJURP, HMGB1, HMGB2, HMMR, HPRT1, HROB, ID2, IGFLR1, INCENP, IQGAP3, KIF11, KIF14, KIF15, KIF18A, KIF18B, KIF20A, KIF20B, KIF22, KIF23, KIF26A, KIF2C, KIF4A, KIF4B, KNL1, KNTC1, KPNA2, LIN54, LIN9, LMNB1, LOC389831, LRR1, MAD2L1, MASTL, MCM10, MCM2, MCM3, MCM4, MCM5, MCM6, MCM7, MCM8, MELK, MKI67, MMS22L, MND1, MPHOSPH9, MTBP, MXD3, MYBL1, MYBL2, MZT1, NCAPD2, NCAPD3, NCAPG, NCAPG2, NCAPH, NDC80, NEIL3, NEK2, NEMP1, NUF2, NUP107, NUSAP1, OIP5, ORC1, ORC6, PARPBP, PASK, PBK, PCLAF, PHF19, PIF1, PIMREG, PKMYT1, PLCH1, PLK1, PLK4, POC1A, POLA1, POLA2, POLD3, POLE, POLE2, POLQ, PRC1, PRR11, PSRC1, PTTG1, RACGAP1, RAD51, RAD54B, RAD54L, RBL1, RCCD1, RDM1, RECQL4, RFC3, RFC4, RFC5, RMI1, RMI2, RNASEH2A, RPA3, RRM1, RRM2, RTTN, RUMY1, RUMY2, RUMY4, SACK1D, SAPCD2, SASS6, SGO1, SGO2, SHCBP1, SIVA1, SKA1, SKA3, SLBP, SLC39A8, SLF1, SLITRK6, SMC2, SMC4, SNRNP25, SOWAHA, SOX2, SPAG5, SPC24, SPC25, STIL, STK17B, SUV39H1, TACC3, TEDC1, TEDC2, TEX30, TIMELESS, TK1, TMEM38B, TMPO, TONSL, TOP2A, TPX2, TRAIP, TRIM59, TRIP13, TROAP, TTF2, TTK, TUBA1B, UBE2C, UBE2S, UBE2T, UHRF1, UNG, WDHD1, WDR62, WDR76, XRCC2, ZNF257, ZNF367, ZNF492, ZNF519, ZNF695, ZNF724, ZNF726, ZWILCH, ZWINT
Column: oncotarget-07-31623-s004.xlsx-Cluster3_DW_Nutlin_Nutlin_Wip1i-Gene_Symbol

Genes (432): AAAS, ACBD7, ACOT2, ACTL6A, ACTL8, ACYP1, ADAM11, ADAT2, ADISSP, AFAP1L2, AGPAT5, AKAP5, ALG10, ALKBH2, ALPK1, AMD1, AMH, ANKRD36, ANKRD36B, APOBEC3B, AR, ARHGAP11B, ARHGEF19, ARL13B, ARL4A, ASB13, ATAD3A, ATP23, BCL2, BCL7C, BEND3, BOLA3, BOP1, BRIX1, BRME1, C10orf95, C12orf75, C15orf61, C16orf95, C18orf54, C1QBP, C1orf53, CACYBP, CAMK2N2, CARHSP1, CBX2, CBX3, CCDC138, CCDC14, CCDC150, CCDC18, CCDC28B, CCDC34, CCDC77, CCNE1, CD320, CDC25B, CDC42EP2, CDH12, CDK2, CDKN2D, CDV3, CEP15, CEP70, CEP72, CEP85, CEP97, CERK, CFAP20DC, CGAS, CHAC2, CHN1, CHPT1, CHRAC1, CLIP3, CMC2, CMPK2, CNPY4, CNTLN, CNTROB, COTL1, CSPG5, CSRP2, CTDSPL, CTNNAL1, CTSC, DARS2, DBP, DCLRE1A, DCPS, DCTPP1, DDX11, DDX39A, DEGS1, DHRS13, DKC1, DLL1, DLX1, DMC1, DNLZ, DNMT3B, DOK1, DONSON, DPF1, DPYSL2, DTYMK, DUSP2, DUSP9, EBP, ECE2, EFCAB11, EFCAB7, EFNA3, EIF5A, EIF5AL1, ESYT3, EXOSC2, EXOSC5, EXOSC8, EXOSC9, FAABTP, FAAP24, FAM241A, FANCE, FANCL, FANCM, FAR2, FARSB, FBL, FBXO27, FBXO4, FDXACB1, FFAR2, FGFR4, FIRRM, FKBP5, FOXRED1, FPGS, FXN, GAL, GALM, GAS2L1, GEMIN2, GEMIN4, GINS4, GLA, GLCE, GNAZ, GPR63, GRK6, GSTCD, H2AC4, H2AZ2, H2BC11, H2BC12, H3C1, H4C5, HAUS1, HAUS2, HAUS4, HAUS5, HAUS6, HAUS7, HCN3, HINT1, HLTF, HMGN2, HMGN3, HMGN5, HNRNPAB, HOXB7, HPDL, HSD17B6, HYLS1, IFI27L1, IFT25, IL17RB, IMMP1L, IMPA2, IQCC, IRX3, IRX4, ITGA2B, ITGAE, ITGB3BP, ITPKA, KATNAL1, KCNK5, KCNS3, KCTD15, KHK, KIF24, KLHL31, LBR, LHX2, LMNB2, LNP1, LOXL3, LRRC20, LRRCC1, LSM3, LSM4, LSM5, LSM6, LYAR, MAGOHB, MANEA, MBLAC1, MCEE, MCMBP, MCUB, MED30, MEIOC, METTL1, METTL21A, METTL4, MIS18A, MIS18BP1, MLKL, MMP16, MRPL17, MRTO4, MSH2, MSH6, MT1X, MT2A, MTHFD1, MTRFR, MYO19, MZT2A, NAALADL2, NASP, NCAM1, NCAPH2, NEMP2, NES, NET1, NETO2, NFIX, NME2, NOC3L, NOP56, NPM3, NPR3, NRARP, NSMCE4A, NT5M, NTHL1, NUCKS1, NUDT1, NUDT15, NUP155, NUP205, NUP35, NUP37, NUP85, NXPH4, NXT1, OAS3, ODC1, ODF2, OXCT1, P2RX4, PAICS, PAQR4, PAQR5, PARP2, PAXX, PCDH17, PCDH20, PCDHA6, PDCD2L, PDF, PDSS1, PDXP, PFAS, PGAM5, PHETA2, PHGDH, PKN3, PLBD1, PLEKHO1, PLP2, POGLUT2, POLD1, POLD2, POLE3, POLR1E, POLR1G, POLR3K, PPIH, PPIL1, PPM1N, PRADC1, PRDX4, PRELID2, PRELID3A, PRIM1, PRIM2, PRPF4, PRTFDC1, PSIP1, PSMC3IP, PSMG1, PTMA, PTTG2, PXMP2, QPCTL, RAD1, RAD18, RADIL, RAN, RANBP1, RBBP7, RBBP8, RECQL, RFC2, RFWD3, RHEBL1, RIBC2, RIMKLA, RLIG1, RNF26, RNF43, RPA2, RPL39L, RPP25, RPP40, RPRM, RTKN2, SAAL1, SAMD1, SAMD11, SAMHD1, SAP30, SAXO6, SCLT1, SCML2, SDC2, SEPHS1, SERTAD4, SFR1, SH3BP1, SHMT1, SKA2, SKP2, SLC16A1, SLC16A7, SLC1A4, SLC25A10, SLC25A19, SLC29A1, SLC35G1, SLC68A1, SMAD6, SNRPA, SNRPB, SNRPD1, SNRPF, SNRPG, SNX24, SORD, SPSB4, SRSF7, SSRP1, ST8SIA4, STMN1, STOX1, STX2, STXBP5L, SUV39H2, SYCE2, SYDE1, SYNPO2, TAF4B, TAF5, TAGLN2, TARP, TDP1, TEAD4, TELO2, TERT, TFAP4, TFDP1, TIMM10, TIPE1, TIPIN, TMEM106C, TMEM109, TMEM14A, TMEM160, TMEM238, TMEM97, TMT1A, TOMM40, TOMM5, TOPBP1, TP53, TRIM45, TTC21B, TTPA, TUBA1C, TXNDC12, TYRO3, UBR7, UCK2, URB2, USP1, USP51, VKORC1, VRK1, WRAP53, XRCC3, YBX2, YEATS4, YWHAH, YWHAQ, ZBTB2, ZNF100, ZNF273, ZNF43, ZNF511, ZNF530, ZNF681, ZNF689, ZNF714, ZNF732, ZNF738, ZNF85, ZNF850, ZNF93, ZSCAN12
Column: oncotarget-07-31623-s004.xlsx-Cluster4_DW_in_Nutlin_Wip1i-Gene_Symbol

Paper: PMC5077964
